Source: Rummagene, which extracts columns of genes from supplementary tables. Genes are given as human symbols even where the study used another organism, and not in the table's order.

Genes (5): UGT1A8 UGT2B7 UGT1A9 IMPDH2 IMPDH1
Column: 870209.f1.pdf-0-Gene
Caption: To reduce other causes of variability, we performed a genotyping assay for 10 SNPs that are influenced by the drug in a total of 75 healthy male volunteers. Six of the volunteers with the same genotypic pattern were given a single dose of 1000 mg MPA.Blood was sampled pre-dose and at 1, 2, 3, 4, 6, 8, and 10 h post-dose.The experiments were repeated 1 week later using the same 6 volunteers

Paper: PMC4101204
